Source: Rummagene, which extracts columns of genes from supplementary tables. Genes are given as human symbols even where the study used another organism, and not in the table's order.

Genes (5): IGF2R, IPO5, PTGR1, SF1, TPR
Column: 41419_2025_7924_MOESM1_ESM.pdf-2-Protein

Paper: PMC12334704
